Paper: PMC4433334
Gene lists read by software from the paper's tables and supplementary files (Rummagene). Names were converted to human gene symbols, whatever the organism studied; row order is not kept.

Column: pone.0126153.s001.docx-0-Gene
Caption: single-nucleotide polymorphisms (SNPs) located in 14 genes related to bone metabolism (Table A in **S1 File**)  Fig A, BUA (db/MHz) values among normal, osteopenic, and osteoporotic GD1 patients. Fig B, Comparison of plasma cytokine profiles in non-splenectomized versus splenectomized patients. A) Treatment-naïve GD1 patients; B) ERT-treated GD1 patients. Table A, GD1 Minor Allele Frequency (MAF), 1000 Genomes European Population MAF and Hardy-Weinberg Equilibrium (HWE). Table B, SNPs, Genotype, and BMD Association. Table C, SNPs, Genotype, and S-MRI Association Stratified by Spleen Status. Table D, Significant Differences in Cytokine Levels (pg/ml) Among SNP Genotypes. Table E, Primers and Probes. Text A, Genotyping.(DOCX)  Click here for additional data file
Genes (12): BDNF, BMP4, CLCN7, COL1A1, ESR1, HSD11B1, IL6R, RUNX2, SPP1, TGFB1, VDR, VEGFA

Column: pone.0126153.s001.docx-3-Gene
Genes (5): BDNF, ESR1, RUNX2, SPP1, VDR

Column: pone.0126153.s001.docx-4-GEN
Genes (13): BDNF, BMP4, CLCN7, COL1A1, ESR1, HSD11B1, IL6R, RUNX2, SPP1, TGFB1, TNFSF11, VDR, VEGFA
